Paper: PMC11600046
Source: Rummagene, which extracts columns of genes from supplementary tables. Genes are given as human symbols even where the study used another organism, and not in the table's order.

Column: BLOOD_BLD-2024-024944-mmc1.pdf-1-STAG2
Genes (7): EZH2 ZRSR2 SF3B1 CEBPA IDH1 U2AF1 BCOR
